Source: Rummagene, which extracts columns of genes from supplementary tables. Genes are given as human symbols even where the study used another organism, and not in the table's order.

Genes (381): LCN2, SEMA3C, PRDX5, CHID1, SND1, ABO, PTHLH, KRAS, C3, C1R, DAG1, LAP3, MDH1, C8B, ART3, GFUS, TPI1, ERAP1, PPIA, GSTM1, FAM20A, LGALS3, PRSS22, PRSS23, MUC15, SERPINC1, VAT1, CSN2, RAB2A, YARS1, COL18A1, GDA, SDS, ARPC5, ITIH4, RAB11B, ABCG2, NUCB2, C1RL, TXN, FCGR2B, DNAJB9, LTF, GAA, ST6GAL1, HPSE, AZU1, SGSH, RBP4, STX3, ATP6AP2, PSME1, PDCD6IP, ALB, CFD, NME2, GGT1, PARK7, MBL2, TNFRSF6B, ARHGDIA, FCGBP, ZG16B, PSMA7, HP, TCN2, ALPL, SCN2A, SERPINA5, THBS1, MATN3, HBB, ERAP2, PLBD2, ITIH2, F13A1, GLIPR2, GANAB, PLIN2, NAGLU, CRISPLD2, IDS, SUOX, PSAT1, GALM, CFI, XDH, APOA1, GNB4, C9, FETUB, SEMA7A, COL14A1, PCDHGA3, PABPC1, PAEP, TOR1AIP2, POFUT4, PEPD, CLEC3B, PIGR, C2, H6PD, CPN2, MAN2A1, CD9, MMP2, PRKCSH, TGFBR3, SERPINA10, GPD1, PSAP, HEXA, HPN, GP2, ESD, VCL, CAND1, NRP2, LIPG, SDCBP, GK, PDGFC, PNP, CSN1S1, FUCA1, NELL2, LMAN2, LAMB1, FASN, PSMB1, CTSL, SPOCK1, FGB, PTGDS, FN1, MPO, CD109, NAGA, PGLYRP2, ALDH1A1, FBP1, PROS1, NUCB1, MASP2, CPD, SLC3A2, IDUA, GSN, CNDP2, F12, TXNDC5, SULF2, GNPTG, STIP1, A2M, GOT1, C4A, CAPG, COL5A1, C8A, MINPP1, TNC, STXBP2, SEMA6D, CAPZA1, CSN3, RRBP1, F5, C8G, COL6A3, RAB8A, CFL1, SPP1, SERPINA7, PDIA3, UGP2, P4HB, MUC1, SCGB2A2, C6, TMEM263, HTRA1, TKT, H2BC14, PHGDH, GOLM1, RAB7A, SERPINB6, DDAH1, RALA, TPT1, NID1, CREG1, FBLN1, CTSD, ITIH1, GPI, IL17REL, GSTM3, CPB2, IST1, NEU1, MUC20, C5, GLOD4, PGM2, SEMA4A, SERPIND1, TALDO1, CRTAC1, GPX3, GMPPB, ACO1, ALDOA, HYOU1, SLC34A2, BGN, PADI4, EEF2, PFKL, AFM, YKT6, MMP9, SERPINB2, COTL1, ENO1, SYNCRIP, FURIN, TTR, FGA, APCS, ENPP2, GOLIM4, BTD, PGM1, S100A9, VNN1, YWHAB, LAMC1, SERPINB5, A1BG, TNFRSF21, CAPZB, IDH1, PLOD1, PDIA6, PSMA4, PITPNA, OS9, HHIPL2, CHMP1B, GSS, PRDX1, DDR1, SLC27A6, F9, H2AC19, FAM20C, HPX, MTAP, VTN, GDI2, KIF12, CP, FAH, MAN2A2, ST14, ALDH9A1, AZGP1, ST13, RAP1B, ERP29, HSPA8, SIL1, MASP1, QDPR, SERPINB1, GPRC5B, RAB1A, CRYZ, C1GALT1C1, CTSZ, LCP1, AMY2B, FGG, SDF4, PPIB, LRG1, ALDOC, CCN1, DPP7, ARSA, CDC42, PPIC, PA2G4, CLU, ABHD14B, SCIN, PROC, PGD, ENPP3, ELANE, ARPC2, IGFALS, EXT2, GLB1, MFGE8, MSN, RAB18, LAMA4, GALNT1, C4BPA, CD5L, UMPS, GRN, CPQ, QSOX1, RAB6A, MAN1A1, ADAM9, AHCY, GNPDA1, G6PD, ORM1, SELENBP1, ANXA5, NDRG1, THBS4, ECHDC1, RAC1, MIA3, GLA, LPO, POFUT2, APOA4, HPRT1, C1S, TPP1, PGK1, DNAJC3, GASK1A, FST, AGPAT1, APOD, APOB, SEMA3F, F2, PSMA1, PGAM1, KRT6A, CTSC, TGFB2, LGALS3BP, RAB10, LDHB, LMAN1, CD14, TGFBI, NECTIN2, ACTR3, ADPGK, LRP2, ITFG1, PSMA6, LPL, PON1, APOE, FAT2, FABP3, LGMN, CALR, CTSB, LBP, B4GALNT3, PSMA5, C1QB, MLEC, PITPNB, CBS, PRDX2
Column: 41598_2024_74978_MOESM1_ESM.xlsx-Sheet1-Gene_Names

Genes (94): GMPPB, C5, PA2G4, F2, G6PD, ITIH2, BGN, APOD, HSPA5, CPQ, PDIA3, PLIN2, COL14A1, SDF4, F5, TGFB2, EEF1A1, POFUT2, CPB2, ERAP2, PKM, ACTA1, PFKL, CPN2, NID1, LPL, PGAM1, CRYZ, GLB1, PSMA4, APOE, CFH, PSME1, CRTAC1, HPSE, TNFRSF6B, CAND1, OGN, MUC20, CD109, CFD, ALDOC, STXBP2, GBA1, FAM20C, LAP3, AHSG, ENPP3, QSOX1, CRISP3, ITIH4, SCN2A, SDCBP, GLIPR2, HPN, CLU, MDH1, C2, MUC15, MAN2A1, LPO, FABP3, KIF12, PDCD6IP, SERPINF2, RAB18, COL18A1, AFM, LRP2, LCN2, YARS1, C1GALT1C1, F9, PROC, CP, WARS1, PPIC, PSMA7, ATP6AP2, STX3, IL17REL, PLIN3, B4GALNT3, ENPP2, ABCG2, AZGP1, A2M, NRP2, C8B, PABPC1, PRKCSH, PRDX2, GPI, ST13
Column: 41598_2024_74978_MOESM3_ESM.xlsx-Sheet1-DAP

Genes (15): GLOD4, ANXA5, ALPL, GNB4, OS9, B2M, GDI1, CD36, C1QTNF9, VNN1, APOA1, SEMA3F, CFL1, NT5E, GNPDA1
Column: 41598_2024_74978_MOESM7_ESM.xlsx-Sheet1-DAP

Paper: PMC11473731
